Paper: PMC12765131
Source: Rummagene, which extracts columns of genes from supplementary tables. Genes are given as human symbols even where the study used another organism, and not in the table's order.

Column: mmc1.docx-6-Number
Genes (11): BBS9 C12orf57 C2 C3 C4A C5 C6 C7 C9 PLAC8 SUPT20H
